Paper: PMC5100580
Gene lists read by software from the paper's tables and supplementary files (Rummagene). Names were converted to human gene symbols, whatever the organism studied; row order is not kept.

Column: supp_gkw800_20160822_SupplementaryTables.xlsx-Supplementary_Table_S5-Unnamed_11
Caption: SUPPLEMENTARY DATA
Genes (6): NBPF3, PGS1, GINS1, HIGD1C, RORA, CPN1
